Paper: PMC5177545
Gene lists read by software from the paper's tables and supplementary files (Rummagene). Names were converted to human gene symbols, whatever the organism studied; row order is not kept.

Column: v1.xml--Gene
Genes (7): STC1, ANGPT2, CISH, VIP, HPRT1, GRP, PTHLH
